Paper: PMC12214876
Source: Rummagene, which extracts columns of genes from supplementary tables. Genes are given as human symbols even where the study used another organism, and not in the table's order.

Column: cir-25-0019_supplementary_table_s1_suppst1.xlsx-Table1_d-Marker_gene
Genes (42): LEF1, TCF7, CD3G, NKG7, CD247, DNTT, CD3D, MS4A1, CD3E, CD19, RHCE, APBB2, MAL, CYTL1, IL2RB, GNLY, CD8B, CRHBP, CD79A, CD8A, ENHO, ELANE, AVP, KLRC1, SCT, SHD, CTSG, CLEC10A, GATA1, GATA2, DTX1, IL7R, TLCD4, RHAG, CD1C, LILRA4, TFRC, PRTN3, HRK, AZU1, KLRF1, NPR3
